Paper: PMC10244546
Source: Rummagene, which extracts columns of genes from supplementary tables. Genes are given as human symbols even where the study used another organism, and not in the table's order.

Column: fphar-14-1201085.nxml--Common_name; fphar-14-1201085.pdf-9-Common_name
Caption: 2019. The results showed more than ten proteins had high probability as EGCG targets (**Table 3**)  The prediction of potential targets for EGCGDNMT1MAPTDYRK1AAPPMAPK14TERTMMP2PGDMETMMP14ABCB1BACE1BCL2STAT1SQLEKCNH2ST3GAL3FUT7FUT4GABRA1 GABRB2 GABRG2
Genes (19): ABCB1, APP, BACE1, BCL2, DNMT1, DYRK1A, FUT4, FUT7, KCNH2, MAPK14, MAPT, MET, MMP14, MMP2, PGD, SQLE, ST3GAL3, STAT1, TERT
